Gene lists read by software from the paper's tables and supplementary files (Rummagene). Names were converted to human gene symbols, whatever the organism studied; row order is not kept.

Genes (1276): AADAT, ABCC1, ABHD10, ABHD4, ABL2, ABTB2, ACKR4, ACO1, ACSL3, ACSL4, ACSL5, ACSS3, ADAM17, ADAMTS1, ADAMTS2, ADAMTS4, ADAMTS5, ADAMTS9, ADCY9, ADH1B, ADH5, ADM, ADORA2A, AFAP1, AFF4, AFG2B, AGPS, AGTR1, AHNAK2, AHR, AJUBA, AKAP13, AKAP8L, AKAP9, AKIRIN1, ALAS1, ALCAM, ALDH1A1, ALDH1A3, ALDH1B1, ALDH3A2, ALG2, ALPK2, AMMECR1L, AMPD3, ANGPT1, ANGPTL2, ANKLE2, ANKMY2, ANKRA2, ANKRD28, ANKRD50, ANKS1A, APC, APEX2, APOBEC3G, APOL1, APOL2, APOL3, APOL6, APOLD1, APOO, APPL2, ARHGAP12, ARHGAP18, ARHGAP20, ARHGAP21, ARHGAP24, ARHGAP29, ARHGAP31, ARHGAP35, ARHGEF2, ARHGEF26, ARID4A, ARK2N, ARL17A, ARL4D, ARL5B, ARMC9, ARMCX1, ARRB1, ARRDC3, ARSJ, ARSK, ASAP1, ASAP2, ASB6, ASPM, ASXL3, ATF3, ATF7IP, ATL1, ATOSA, ATP11C, ATP1B1, ATP2B1, ATP8B1, ATXN7, AUH, B4GALT1, B4GALT5, BACH1, BAG2, BATF3, BAZ1A, BBLN, BBS4, BCL10, BCL2, BCL2A1, BCL2L1, BCL9, BCOR, BDKRB1, BDKRB2, BEST1, BHLHE41, BICRAL, BID, BIRC2, BIRC3, BLTP3A, BLZF1, BMAL2, BMPER, BPGM, BTAF1, BTBD8, BTG1, BTG3, BTN2A1, BTN3A3, C18orf54, C1QTNF1, C21orf91, C2CD5, C3, C5orf15, C6orf132, C6orf62, CACNB2, CADM1, CALHM2, CAMK1D, CAMK1G, CAMK2G, CAPRIN2, CARD6, CARHSP1, CASP10, CASP2, CASP3, CASP4, CASP7, CAT, CBR3, CCDC14, CCDC50, CCDC71L, CCL1, CCL11, CCL2, CCL20, CCL5, CCL7, CCL8, CCN2, CCN4, CCND3, CCNG1, CCNJ, CCNL1, CD248, CD274, CD38, CD44, CD47, CD82, CD83, CDC14A, CDC42EP3, CDC42SE1, CDC42SE2, CDCA7L, CDH6, CDIN1, CDK12, CDK17, CDK6, CDKL1, CDKN2B, CDV3, CELF1, CEMIP2, CEP120, CEP126, CEP162, CEP350, CEP57, CEPT1, CFB, CFLAR, CGNL1, CH25H, CHD1, CHD9, CHI3L2, CHIC2, CHRM2, CHST11, CITED2, CLDN1, CLDN11, CLIC4, CLIC6, CMPK2, CNN2, CNN3, COG3, COL4A1, COQ10B, COTL1, CPEB4, CPED1, CPNE8, CREBRF, CRISPLD2, CROT, CRY1, CRYZ, CSF1, CSF3, CSRNP2, CSRP2, CTPS2, CTSS, CTTNBP2, CX3CL1, CXCL1, CXCL10, CXCL11, CXCL2, CXCL3, CXCL5, CXCL6, CXCL8, CYGB, CYLD, CYP2R1, CYP51A1, CYP7A1, CYP7B1, DACH1, DAPK2, DAXX, DBT, DCBLD1, DCN, DCP1A, DCP1B, DCUN1D3, DCUN1D5, DDB2, DDIT4, DDX18, DDX21, DDX60, DDX60L, DENND10, DENND2B, DENND4A, DENND5A, DGKE, DGKH, DGKI, DHRS3, DHX35, DHX36, DHX58, DICER1, DIO2, DIP2C, DIS3L, DISP1, DKK1, DLC1, DLL4, DMXL2, DNAJA1, DNAJB5, DNAJB9, DNMBP, DOCK10, DOCK11, DPY19L4, DRAM1, DST, DTX2, DTX3L, DUSP1, DUSP16, DUSP5, DUSP6, EAF1, EBPL, EDA2R, EDEM3, EDNRB, EEA1, EEF1AKMT3, EEF2K, EEIG2, EFHD2, EFNA4, EFNB1, EGFR, EGLN1, EGR1, EHBP1, EHD1, EIF1B, EIF2AK2, EIF2AK3, EIF2AK4, EIF4A1, EIF5, ELF2, ELF3, ELL, ELN, ELOVL7, EML4, EMX2, ENC1, ENDOD1, ENTPD7, EPB41, EPG5, EPHB3, EPHX1, EPSTI1, ERAP1, EREG, ERN1, ERRFI1, ESM1, ESPL1, ETF1, ETS1, ETV6, EXT1, EYA1, EZH1, F2R, F2RL2, F3, FABP4, FADS3, FAM111A, FAM117B, FAM171A2, FAM171B, FAM185A, FAM241A, FAS, FAT4, FAXDC2, FBLN1, FBXL20, FBXO31, FGF10, FGF13, FGF2, FGF5, FHL2, FICD, FIGN, FILIP1L, FKBP5, FLVCR2, FMN2, FMNL1, FMNL3, FMO1, FNDC3B, FOCAD, FOXC1, FOXL2, FOXP2, FRK, FRMD4A, FST, FSTL3, FUT8, FYCO1, FZD2, FZD4, G0S2, GAB1, GABPB1, GABRA2, GARRE1, GAS1, GAS2L3, GASK1B, GBP1, GBP2, GBP3, GBP4, GBP5, GBP7, GCH1, GCLC, GEM, GFPT2, GJA1, GJD3, GK, GK5, GLCCI1, GLTP, GNA14, GNG2, GNL3, GOLGA6L10, GPD2, GPR84, GPRC5B, GPSM2, GPX8, GRB2, GSAP, GSTA4, GTF2A1L, GTF2B, GTPBP1, GTPBP4, GUCY1A2, GUCY1B1, H1-4, H2AC13, H2AC6, H2AC8, HAS2, HBEGF, HDAC5, HDGF, HDX, HECTD2, HEG1, HELZ2, HERC1, HERC5, HERC6, HERPUD1, HIBCH, HIF1A, HIPK2, HIVEP1, HIVEP2, HIVEP3, HK2, HLA-DOB, HLTF, HMGCS1, HOXA10, HOXA11, HOXA13, HPS3, HS3ST3B1, HSD11B1, HSDL1, HSPA13, HSPA1A, HSPA1B, HSPH1, HTR2B, HYCC1, ICAM1, ICOSLG, ID4, IER3, IER5, IFI30, IFI35, IFI44, IFI44L, IFI6, IFIH1, IFIT1, IFIT2, IFIT3, IFIT5, IFNAR1, IFNAR2, IFNGR1, IFNGR2, IGIP, IKBKE, IL15, IL15RA, IL17RB, IL17RD, IL1A, IL1B, IL1RAP, IL32, IL33, IL34, IL4I1, IL4R, IL6, IL7R, INAFM2, ING1, INHBA, INO80D, INSIG1, INTS6, INTS8, IRAG1, IRAK2, IRAK3, IRF1, IRF2, IRF2BPL, IRS2, ITFG2, ITGA1, ITGA3, ITGA4, ITGB8, ITPR2, ITPRID2, ITPRIP, ITPRIPL2, JAK2, JARID2, JMY, JPH2, JUN, JUP, KANK1, KANSL1, KAT6B, KCNA3, KCNT2, KCTD5, KDELR3, KDM6B, KIAA0513, KIAA0825, KIAA1217, KIF13A, KIF21A, KIFBP, KIRREL1, KIT, KIZ, KLF12, KLF5, KLF9, KLHDC2, KLHL15, KLHL24, KPNA2, KRT34, KRTAP1-5, KYNU, LACC1, LAMA4, LAP3, LARP4, LCP1, LDB1, LDB2, LHFPL2, LIF, LIPG, LITAF, LMO7, LNX2, LPAR1, LRCH1, LRCH2, LRIG1, LRIG3, LRP6, LRRC2, LRRC37A2, LRRC49, LRRC59, LSG1, LURAP1L, LUZP1, LXN, LYN, LYPLAL1, LYRM4, MACO1, MAF, MAFF, MAK16, MAML2, MAMLD1, MANSC1, MAP1A, MAP2K3, MAP3K12, MAP3K4, MAP3K5, MAP3K8, MAP4K5, MAP7, MARCHF3, MARF1, MARK3, MARVELD1, MASTL, MB21D2, MBD5, MBNL2, MBOAT1, MCC, MCTP1, MEGF9, MEIS2, MEOX1, METAP1, METRNL, METTL1, MFSD2A, MGAT2, MGLL, MICAL3, MICB, MINDY1, MIS18BP1, MITF, MLKL, MLLT10, MLPH, MMAA, MMD, MMP1, MMP10, MMP12, MMP3, MOB3B, MOSPD1, MPZL1, MRPL32, MRTFB, MSC, MSL1, MT1A, MT1B, MT1E, MT1F, MT1G, MT1H, MT1HL1, MT1M, MT1X, MT2A, MTA3, MTCL1, MTF1, MTHFD2, MTSS1, MTSS2, MTUS1, MX1, MX2, MXD1, MXRA8, MYB, MYBL1, MYO10, MYO9A, MYOCD, NAA16, NAB1, NAIP, NAMPT, NAP1L3, NARS2, NAV2, NAV3, NBN, NCCRP1, NCEH1, NCOA2, NCOA3, NCOA7, NCR3LG1, NECAP2, NEDD1, NEDD4L, NEXN, NFATC1, NFATC2, NFE2L3, NFKB1, NFKB2, NFKBIA, NFKBIB, NFKBIE, NFKBIZ, NFYB, NGF, NHLRC3, NHS, NIBAN1, NIFK, NINJ1, NIP7, NIPAL3, NKX3-1, NMI, NNMT, NOC3L, NOCT, NOLC1, NOP16, NOP58, NPAS2, NPR2, NR1D1, NR1D2, NR2F1, NR3C1, NR4A2, NR4A3, NRAS, NRG1, NRIP1, NRP2, NSD3, NSUN2, NUAK1, NUAK2, NUB1, NUDCD1, NUMA1, NUMB, NUMBL, NUP153, NUP188, NUP58, NUP62, NUP98, NXPH3, OAS1, OAS2, OAS3, OASL, OGFRL1, OLFML1, OLR1, OPTN, OR56B1, OSBPL9, OSGEPL1, OSGIN2, OSR2, OTUD4, OXR1, OXTR, P2RX7, P3H2, PALM2AKAP2, PANK3, PANX1, PAPPA, PARP12, PARP14, PARP8, PARP9, PATL1, PBX1, PBX3, PCDH18, PCMTD2, PCNX1, PCNX2, PDCD1LG2, PDCD5, PDE12, PDE4B, PDE5A, PDE7B, PDE8A, PDF, PDGFRB, PDK2, PDK4, PDP1, PDP2, PDPN, PELI1, PER3, PFKFB3, PGAP1, PGM2, PHACTR1, PHF11, PHF21A, PHF3, PI4K2A, PIAS3, PIGA, PIK3IP1, PIK3R1, PIK3R3, PIM2, PIP4K2B, PIP5K1A, PKD2, PLA1A, PLA2G4A, PLAG1, PLAT, PLAUR, PLCE1, PLEKHA2, PLEKHA5, PLEKHG1, PLGLB2, PLK2, PLK3, PLPP3, PLSCR1, PMAIP1, PML, PMM2, PMP22, PNO1, PNPLA8, PNPT1, PNRC2, POFUT3, POGLUT1, POLR1F, POLR3D, POMP, POPDC2, POU2F2, PPA1, PPARD, PPIF, PPM1D, PPP1R15B, PPP1R18, PPP1R3C, PPP3CC, PPP4R2, PPP4R4, PPRC1, PRDM1, PRICKLE1, PRICKLE2, PRIM2, PRKD3, PRRC2C, PRRG4, PRRX2, PRSS12, PRUNE1, PSEN1, PSIP1, PSMA3, PSMA6, PSMB8, PSMB9, PSTPIP2, PTAR1, PTCH1, PTGER2, PTGES, PTGS2, PTPN1, PTPN12, PTPN13, PTPN2, PTX3, PUS7L, PXN, PYGB, PYGL, QKI, RAB11FIP2, RAB21, RAB27A, RAB8B, RAD50, RARB, RASA2, RASA3, RASAL2, RASGEF1B, RASGRP1, RASL11A, RASSF5, RASSF8, RBM47, RC3H2, RCAN1, RCOR3, RECK, REL, RELA, RELB, RERE, RESF1, REV3L, RFXAP, RGS2, RHOBTB1, RHOG, RIGI, RIN2, RIPK1, RIPK2, RIPOR2, RLF, RND3, RNF114, RNF144B, RNF145, RNF19A, RNF19B, RNF24, ROCK2, RSAD2, RTP4, RUFY3, RUNX1T1, RYBP, S100A3, SAMD4A, SAMD4B, SAMD9, SAMD9L, SAP30, SASS6, SAT1, SAV1, SCAF4, SCAI, SCD, SCML1, SDC4, SDCBP, SDE2, SEC14L2, SEC23B, SEC24A, SECISBP2L, SEH1L, SELE, SELENOI, SELENOP, SEMA6A, SERAC1, SERPINB2, SERPINB8, SERPINE1, SERPINE2, SERTAD4, SERTM2, SESN3, SETBP1, SETDB2, SETX, SFPQ, SFXN3, SGK1, SGMS2, SGPP1, SH2B3, SH3PXD2B, SHB, SHISAL1, SHPRH, SIAH2, SIK3, SIN3A, SIRPA, SIX2, SKP2, SLC11A2, SLC12A6, SLC12A7, SLC15A3, SLC16A1, SLC16A6, SLC16A7, SLC18B1, SLC19A2, SLC1A1, SLC22A3, SLC22A4, SLC25A27, SLC25A28, SLC25A33, SLC25A36, SLC25A37, SLC2A1, SLC2A12, SLC2A6, SLC30A7, SLC33A1, SLC38A1, SLC38A2, SLC39A10, SLC39A14, SLC39A8, SLC40A1, SLC41A2, SLC43A1, SLC43A2, SLC43A3, SLC6A6, SLC71A1, SLC7A1, SLC7A14, SLC7A2, SLC7A5, SLC9A6, SLCO3A1, SLCO5A1, SLFN11, SLFN5, SMAD3, SMAD6, SMAD9, SMARCA2, SMC3, SMG7, SMIM10, SMIM13, SMN1, SMPDL3A, SMS, SMURF1, SMURF2, SNAPC1, SNCAIP, SNRPA1, SNX2, SOAT1, SOCS5, SOD2, SORT1, SP100, SP110, SP140L, SPAG1, SPAST, SPEN, SPIN1, SPIN4, SPRY1, SPRY4, SPTLC2, SQOR, SRD5A3, SRFBP1, SRGAP1, SRGN, SRP19, SRSF12, SSBP2, ST3GAL1, STAC, STARD4, STARD9, STAT1, STAT3, STAT5A, STAT5B, STC1, STEAP1, STEAP1B, STEAP2, STIM2, STK38, STK40, STX11, STX12, SULT1C4, SUSD6, SYDE2, SYNE1, TAB2, TAB3, TAF13, TAP1, TAP2, TAPBP, TASOR2, TBC1D1, TBC1D19, TBC1D4, TBK1, TBL1XR1, TBX3, TCAF1, TCAIM, TCEAL1, TCF7L2, TCIM, TCP11L2, TENM4, TENT5A, TFAP2C, TFPI2, TGFB3, TGFBR2, TGFBRAP1, TIAM2, TIFA, TIMM17A, TJP2, TLCD1, TLE1, TLE4, TLR3, TLR4, TMEFF1, TMEM106A, TMEM131L, TMEM132A, TMEM165, TMEM170A, TMEM200A, TMEM200B, TMEM35A, TMEM39A, TMEM63B, TMF1, TMOD1, TMOD3, TMX1, TNC, TNFAIP1, TNFAIP2, TNFAIP3, TNFAIP6, TNFAIP8, TNFRSF10B, TNFRSF11B, TNFRSF19, TNFSF10, TNFSF13B, TNFSF15, TNIP1, TNIP3, TNRC6C, TNS2, TOGARAM1, TOP1, TOX, TP53BP2, TP53INP1, TPST1, TRAF1, TRAF3, TRAF3IP2, TRAFD1, TRAM2, TRIB1, TRIM2, TRIM21, TRIM36, TRIM38, TRIM56, TRIM59, TRIM8, TRIP10, TRPA1, TRPC4, TSHZ1, TSLP, TSPAN5, TTC39B, TTC8, TUBB2A, TULP3, TUT7, TWIST2, TXLNG, TXNIP, TXNRD1, UACA, UAP1, UBASH3B, UBD, UBE2E3, UBE2Z, UBE4B, UBR1, UBTD2, UGCG, UGP2, USP12, USP13, USP18, USP38, USP42, USP54, UTP4, UXS1, VASN, VAV2, VCAM1, VEGFA, VGLL3, VNN1, VPS26A, VSTM4, VWA5A, WARS1, WLS, WTAP, XAF1, XBP1, XPO7, XRCC1, XRN1, YLPM1, YPEL2, YRDC, ZBED5, ZBED8, ZBTB21, ZBTB4, ZBTB44, ZC2HC1A, ZC3H12C, ZC3HAV1, ZCCHC10, ZCCHC2, ZDHHC7, ZEB2, ZFP14, ZFP36L2, ZFPM2, ZHX3, ZMYM3, ZNF138, ZNF214, ZNF215, ZNF217, ZNF248, ZNF267, ZNF280D, ZNF292, ZNF436, ZNF480, ZNF493, ZNF516, ZNF521, ZNF600, ZNF608, ZNF618, ZNF624, ZNF703, ZNF704, ZNF740, ZNF780B, ZNF844, ZNFX1, ZSWIM4, ZUP1
Column: Table_1.XLSX-Sheet1-TABLE_S1_Differentially-expressed_genes_in_cervical_stromal_fibroblasts_stimulated_with_IL-1b_for_4_hrs_and_then_processed_for_microarray_analysis
Caption: and FDR <0.1 upregulation of 913 and downregulation of 519 transcripts (Figure 2A and **Supplementary Table S1**)  Click here for additional data file

Paper: PMC7517718 (part 2 of 2)
